Paper: PMC12178907
Gene lists read by software from the paper's tables and supplementary files (Rummagene). Names were converted to human gene symbols, whatever the organism studied; row order is not kept.

Column: 41586_2025_8797_MOESM9_ESM.xlsx-Fig4e-Unnamed_0; 41586_2025_8797_MOESM9_ESM.xlsx-Fig4f-Unnamed_0
Genes (11): NR1D1, CLOCK, PER2, ACTB, DBP, CRY1, BMAL1, NFIL3, CRY2, PER3, PER1
